Source: Rummagene, which extracts columns of genes from supplementary tables. Genes are given as human symbols even where the study used another organism, and not in the table's order.

Genes (10): PRG4 S100A8 CCL2 S100A9 FN1 CXCR2 CXCL2 GAPDH IL6 HPRT1
Column: 13046_2023_Article_2886.nxml--Gene
Caption: The specific characteristics of the patients are summarized in Table **1**  Primer sequences used in qRT-PCRCCL2CXCL2CXCR2FN1GAPDHHPRT1IL-6IL-1βPRG4S100A8S100A9TGF-βTNF-α

Paper: PMC10688015
